Paper: PMC5147879
Source: Rummagene, which extracts columns of genes from supplementary tables. Genes are given as human symbols even where the study used another organism, and not in the table's order.

Column: pone.0167388.s002.docx-3-GENE
Caption: studies provided us with a list of candidate genes, noted in Table C(i) in **S2 File**  Results of the genome-wide association with heroin dependence showing the top 100 SNPs, following imputation with the 1000 genomes phase 1 dataset, selected for the Asian population.The imputation produced 4M SNPs with top results on chromosomes 17, 11 and 8 (Table A). Results of in silico replication of results for markers in BRSK2 using summary data from a GWAS in opioid dependence in two different populations, African American and European American. (i). In silico replication of results for markers in and around the top gene, CCDC42, using summary data from a GWAS in opioid dependence in African American and European American populations (ii) (Table B). Table showing common candidate genes previously tested in Chinese samples. The table shows the top result in these published studies and the type of polymorphism yielding the result. This list was used to assess gene-level replication in our data (i). Gene-based replication using the list of genes compiled from previous published reports, as shown in Table B(i) (above) and assessing their association status in the results from the VEGAS2 analysis performed in the current study (ii) (Table C). Top ten results of the pathway analysis using the MSigDB database. The p-value calculated for each pathway was adjusted using the Benjamini and Hochberg method to yield an empirical value. The number of genes in each pathway is noted (Table D).(DOCX)  Click here for additional data file
Genes (12): HTR2A, OPRD1, GABRA1, GABRB2, DRD4, DRD3, CNR1, OPRM1, DRD2, GABRG2, GABRA6, HTR1B

Column: pone.0167388.s002.docx-4-Gene
Genes (13): SLC6A3, DRD4, GABRG2, GABRA1, OPRM1, SLC6A4, GABRB2, HTR2A, DRD3, DRD2, OPRD1, HTR1B, GABRA6
